Paper: PMC8986243
Gene lists read by software from the paper's tables and supplementary files (Rummagene). Names were converted to human gene symbols, whatever the organism studied; row order is not kept.

Column: IDRD_29_2057619.nxml--Formulations
Caption: of FTN enclosed within TNs fluctuated between 81.00 ± 1.25 and 100.00 ± 1.10% (**Table 3**)  Experimental runs, independent variables, and measured responses of D-optimal design of TNs formulaeF1F2F3F4F5F6F7F8F9F10F11F12F13F14F15
Genes (10): F10, F5, ATP5PF, F9, F12, F8, F11, F2, F3, F7
